Paper: PMC7498599 (part 10 of 24)
Source: Rummagene, which extracts columns of genes from supplementary tables. Genes are given as human symbols even where the study used another organism, and not in the table's order.

Column: 41467_2020_18508_MOESM11_ESM.xlsx-4cell_NFY-Unnamed_1
Caption: they translocate into the nucleus at the early 1-cell stage in mice39 and the 4-to-**8**  Supplementary Data 8
Genes (1475): AARS1, AASDHPPT, ABCA7, ABCB6, ABCB8, ABCG1, ABHD12, ABHD17B, ABHD6, ABI3, ABTB2, ACACA, ACACB, ACAD10, ACAP2, ACAT2, ACBD7, ACSL3, ACTA2, ACTL6A, ACTN3, ACTR1A, ACTR8, ADAM9, ADAMTS17, ADAMTSL1, ADIPOR1, ADK, ADRM1, AGBL5, AIP, AK2, AKR1B1, AKR1E2, AKT1S1, ALDH16A1, ALDH4A1, ALDH6A1, ALG3, ALKBH2, AMER1, AMMECR1L, ANAPC11, ANAPC15, ANKRD12, ANKRD16, ANKRD27, ANKRD39, ANKS3, ANP32A, AP1S2, AP2A1, AP3M1, AP3M2, AP4B1, APLP2, APOO, APPL1, AQP4, ARAF, ARC, ARF4, ARFGAP2, ARG2, ARHGAP21, ARHGAP26, ARHGAP29, ARHGAP33, ARHGAP5, ARHGEF10, ARHGEF26, ARHGEF5, ARID4A, ARID4B, ARL16, ARL2BP, ARL4A, ARL4D, ARL6IP1, ARL6IP6, ARNT, ARPC5, ARRDC1, ARRDC4, ASF1A, ASF1B, ASPHD1, ASPM, ATAD2, ATF4, ATF7IP2, ATG10, ATP1A3, ATP2A2, ATP2B1, ATP5MC1, ATP5MK, ATP6AP1, ATP6V0A1, ATP8B3, ATPAF2, ATXN2L, AURKAIP1, AURKB, AURKC, AZIN2, B3GNT2, B4GALNT4, B4GALT6, BAALC, BABAM1, BAD, BAHD1, BAIAP2, BCAS3, BCKDHB, BCL2L1, BCL7B, BEND5, BEND6, BFAR, BICC1, BIVM, BLOC1S1, BLOC1S3, BLVRA, BMAL1, BMP8A, BMS1, BNIP3L, BORA, BORCS6, BPGM, BRAP, BRCC3, BRD2, BRD8, BRIP1, BRMS1L, BRPF3, BRWD1, BUB1, BUD23, CABIN1, CACNA1G, CACNG3, CADM1, CALM2, CAMTA1, CARHSP1, CASP2, CASZ1, CAT, CATSPER2, CAVIN1, CAVIN3, CBX2, CBX8, CCDC146, CCDC186, CCDC191, CCDC32, CCDC34, CCDC60, CCDC61, CCDC66, CCDC89, CCDC92, CCNA1, CCNA2, CCNB1, CCNF, CCNG2, CCNJ, CCNYL1, CCT6B, CCT7, CD164, CD40, CD44, CDC123, CDC23, CDC25A, CDC42BPG, CDC45, CDC6, CDCA2, CDCA8, CDH1, CDH18, CDH2, CDH3, CDH6, CDK1, CDK16, CDKL5, CDKN2D, CDNF, CDS2, CENPA, CENPF, CENPI, CENPK, CENPM, CEP131, CEP20, CEP44, CEP57, CEP68, CEP85, CEP89, CERS6, CETN2, CFAP119, CFAP161, CFAP184, CFAP36, CFAP410, CFAP43, CGRRF1, CHAC1, CHAMP1, CHCHD3, CHD6, CHEK2, CHKB, CHRNA3, CHST7, CHTF18, CIART, CIRBP, CISH, CITED4, CKAP2, CKAP5, CKLF, CKS2, CLEC16A, CLPTM1, CLSPN, CLTA, CLXN, CMC4, CNBP, CNEP1R1, CNN3, CNNM2, CNOT1, CNOT3, CNPY3, COBLL1, COL1A2, COPZ1, COQ10B, COQ6, COQ8A, COQ8B, CORO7, COX14, COX6B2, COX8A, CPNE3, CPT1A, CRAMP1, CRB3, CREB3L2, CREB3L4, CREBRF, CREG1, CRELD1, CRIPT, CRY1, CRYZL1, CSKMT, CTBP2, CTDSP2, CTH, CTNNBIP1, CTNNBL1, CTNS, CTPS1, CTSB, CTSV, CTTNBP2NL, CTU2, CUL3, CUTA, CYB5B, CYB5R5, CYCS, CYP24A1, CYP2R1, CYP2U1, CYP39A1, CYRIA, DALRD3, DAW1, DBN1, DBX1, DCAF1, DCAF11, DCAF4, DCAF7, DCBLD2, DCLRE1C, DCP2, DCTN3, DCTN5, DCXR, DDA1, DDB2, DDT, DDX25, DDX41, DDX49, DDX55, DDX6, DENND2C, DEPDC1, DERL2, DERL3, DEXI, DGAT1, DGCR2, DHCR7, DHDH, DHRS7B, DHX34, DHX38, DIAPH3, DIDO1, DIMT1, DKC1, DLG3, DLGAP5, DLX1, DMAC2, DMRT2, DMRTA2, DMRTC2, DNAH9, DNAI3, DNAJB1, DNAJB11, DNAJB5, DNAJC27, DNAJC30, DNM2, DNMT1, DNMT3B, DOCK4, DOHH, DOLPP1, DPF1, DPP9, DPY19L3, DRC3, DRD4, DSTN, DTL, DUSP19, DXO, DYNLL2, DYNLT2, DYRK1B, E2F8, EBAG9, EBP, ECE2, ECSIT, ECT2, EDEM1, EEIG1, EFCAB11, EFNB2, EGLN1, EGR1, EHBP1, EHD4, EIF2AK3, ELAVL1, ELAVL3, ELF2, ELL3, ELOVL3, ELP3, EMC9, ENC1, ENDOG, ENO1, ENOPH1, ENOSF1, ENPP4, ENSA, ENTPD7, EPHA7, EPHB6, EPHX3, EPM2AIP1, EPOP, ERCC2, ERG28, ERI3, ERMARD, ETAA1, ETF1, ETFA, ETV4, ETV5, EXOSC1, EXOSC3, EYA3, F11R, FAAP24, FABP5, FAHD1, FAM110A, FAM117A, FAM117B, FAM161B, FAM162A, FAM174B, FAM174C, FAM185A, FAM204A, FAM216A, FAM3C, FAM76B, FAR1, FASN, FASTKD3, FBXL20, FBXO11, FBXO5, FBXO8, FDFT1, FDPS, FDXR, FECH, FGD6, FGF4, FGFR2, FGGY, FIBP, FICD, FIS1, FKBP14, FKBP1B, FKBP4, FKBP8, FLVCR1, FLYWCH1, FLYWCH2, FNBP4, FNIP2, FOXJ1, FOXRED1, FPGS, FRMD5, FRMD8, FSTL1, FTL, FUZ, G3BP1, G3BP2, GABRG1, GALNT17, GALNT2, GAN, GANAB, GART, GAS2L3, GATA2, GATAD2A, GBF1, GBX2, GCDH, GCM1, GDE1, GDF11, GDPD5, GET4, GGCT, GGNBP2, GGPS1, GHITM, GID4, GID8, GINM1, GINS4, GLB1L, GLCCI1, GLIS1, GLO1, GLRX5, GLS, GLUL, GMPPB, GNAI2, GNB2, GNGT2, GNS, GOLPH3L, GORAB, GOT1, GOT2, GPALPP1, GPN3, GPR108, GPR137, GPR176, GPR180, GPR39, GRAMD2A, GRAMD2B, GREM1, GRHL1, GRHL2, GSK3B, GSTO1, GSTO2, GTF3C5, GTPBP1, GTSE1, GYS1, H1-2, H1-4, H2AC25, H2AZ1, H2BC15, H2BC18, H2BC26, H2BC5, H3-3B, HADH, HAGH, HAUS3, HBP1, HDAC1, HELB, HEMK1, HERPUD1, HES4, HESX1, HEXIM2, HEY1, HEY2, HGS, HIBADH, HIF1A, HINT2, HIP1, HIPK2, HJURP, HLX, HMBS, HMG20B, HMGB3, HMGCR, HMGN5, HMMR, HMX1, HNRNPA0, HNRNPDL, HNRNPK, HNRNPL, HNRNPR, HNRNPUL1, HNRNPUL2, HOMEZ, HOXA1, HOXB9, HS3ST3B1, HSCB, HSD17B12, HSD17B14, HSD17B7, HSD17B8, HSP90B1, HSPA1A, HSPA1L, HSPA4L, HSPA5, HSPB6, HYI, HYKK, HYLS1, HYOU1, IARS1, IBA57, ICAM5, ID2, IDH3A, IDH3G, IER5L, IFFO1, IFI27L2, IFRD1, IFT122, IFT27, IL1RAP, IL20RA, IL6ST, ILF2, IMP4, ING1, INSM2, INTS3, INTS7, IP6K1, IPO5, IRAK3, ISL1, ISL2, ITSN1, IVD, JPT1, JPT2, JUNB, KANSL1, KAT6B, KAT7, KATNB1, KBTBD8, KCNA1, KCNA7, KCNC3, KCNJ10, KCNK1, KCNN3, KCNT2, KCTD9, KDM3A, KDM4A, KDM5B, KGD4, KHDRBS2, KHK, KHSRP, KIF18A, KIF20A, KIF23, KIF24, KIF2C, KIF4A, KIF5B, KIFC1, KLF13, KLF6, KLF7, KLF9, KLHDC10, KLHL24, KLHL29, KLHL3, KLHL42, KMT2E, KMT5A, KMT5C, KPNA2, KPNB1, LAD1, LAMP2, LANCL1, LAPTM4A, LCA5, LCLAT1, LCMT1, LENG1, LFNG, LHB, LIAS, LIN52, LLGL2, LMAN1, LMX1B, LRATD1, LRCH4, LRIF1, LRIG1, LRP10, LRRC14, LRRC20, LRRC74B, LRRFIP1, LSM14B, LSM6, LTBP4, LTV1, LYPD4, LYPD6, LYRM2, LYRM7, LYSET, M6PR, MACROD1, MAEA, MAEL, MAF1, MAFB, MAGEE2, MAML1, MAN1A1, MAN1C1, MANF, MAP3K12, MAP3K3, MAPK9, MARCKS, MAT2B, MATCAP1, MAZ, MBD4, MBIP, MBNL2, MBTD1, MCCC1, MCCC2, MCEE, MCL1, MCM3, MCM5, MCM6, MED13L, MED19, MED21, MED29, MED7, MEGF9, MEIOC, METTL15, MEX3C, MFSD12, MICAL2, MIDN, MIER3, MIIP, MINK1, MIP, MIPOL1, MIS12, MITF, MKI67, MLEC, MLH1, MLIP, MLLT1, MLYCD, MNMIP1, MOB1A, MOCS1, MON1B, MON2, MORC2, MORN2, MOSPD3, MOV10L1, MPC1, MPHOSPH10, MPHOSPH6, MPHOSPH9, MPND, MPP7, MPRIP, MPZL1, MROH1, MRPL32, MRPL37, MRPL41, MRPL51, MRPS17, MRPS18B, MRPS30, MSH2, MSRB1, MT1E, MTCP1, MTFMT, MTFP1, MTFR1, MTHFD2, MTMR4, MTOR, MTR, MTRR, MUTYH, MVD, MXD1, MXD4, MYBL1, MYH10, MYO1E, MYOCD, MYRIP, MZF1, MZT1, NAA11, NABP1, NADK2, NAGLU, NAIF1, NANOS1, NAP1L4, NAPA, NARF, NAV2, NBEAL1, NCAPD2, NCAPG, NCOA2, NDUFA11, NEK2, NETO2, NEUROG2, NFATC2IP, NFKBIB, NFYA, NFYC, NHERF1, NIM1K, NKX3-1, NLRP9, NME9, NNAT, NOL4, NOP56, NPR1, NPTN, NPTX2, NR1D1, NR2C2, NR3C2, NRDC, NRG3, NRGN, NSD1, NSD3, NSDHL, NSMCE1, NUBP2, NUCKS1, NUCLEOLIN, NUDC, NUDT19, NUDT5, NUFIP1, NUMB, NUP210L, NUP37, NUP88, NUP98, NXT1, OARD1, OAZ1, ODAD3, ODF2, ODF2L, OFD1, OGG1, OIP5, ONECUT1, OPRK1, ORC3, ORC4, ORMDL1, ORMDL2, OSBP, OSCP1, OSTC, OSTF1, OTUD5, P2RX5, P2RX6, P4HB, PABIR2, PACRGL, PACS2, PAF1, PAIP2B, PAK4, PALB2, PALS1, PAN2, PANK1, PARD6B, PARM1, PARPBP, PARS2, PARVB, PAX5, PAX6, PBX3, PC, PCBP3, PCCA, PCCB, PCDH10, PCDH18, PCDH19, PCDHGC3, PCF11, PCNA, PCNT, PCP4, PCSK4, PDCD11, PDE2A, PDE9A, PDIA3, PDIA4, PDIA6, PDIK1L, PDP1, PDZD11, PEBP1, PEDS1, PEF1, PEG3, PET100, PEX12, PEX2, PEX7, PFDN6, PGAP2, PGP, PHB1, PHKG2, PHOSPHO1, PHTF2, PI4K2A, PIAS1, PIF1, PIGA, PIGF, PIH1D1, PIK3C2A, PIK3CB, PIK3R3, PIM3, PIMREG, PIN4, PIP5K1A, PITPNM1, PITX2, PITX3, PIWIL2, PKD2L1, PKP4, PLCD4, PLCXD2, PLD5, PLEKHA8, PLEKHD1, PLEKHF2, PLEKHH2, PLEKHH3, PLK1, PLPBP, PLPP1, PMS1, PNKP, PNPLA7, PNPO, PNRC2, POC5, POGLUT2, POLD2, POLD4, POLE, POLG, POLN, POLR1H, POLR3H, POMT2, POU3F3, POU3F4, PPARD, PPFIA3, PPFIBP2, PPIA, PPIB, PPIP5K1, PPM1D, PPM1L, PPP1R10, PPP1R35, PPP1R7, PPP2R1A, PPP2R5A, PPP2R5D, PPP2R5E, PPP3CA, PPP4C, PPP6R3, PPWD1, PQBP1, PRADC1, PRDM11, PRKACA, PRKCSH, PRMT5, PROSER3, PRP4K, PRPF38B, PRPF40A, PRPF40B, PRPS1, PRR11, PRRC2A, PSKH1, PSMA2, PSMA5, PSMC3IP, PSME3IP1, PSRC1, PSTK, PTCH1, PTN, PTP4A1, PTPN1, PTPN18, PTPRA, PTPRS, PUM2, PWWP2A, PXMP2, PYCR1, QPCTL, QRICH1, QTRT2, RAB11B, RAB1A, RAB36, RAB39A, RAB40B, RAB40C, RAB5B, RAB6A, RAB8A, RABGAP1, RAD54B, RALGAPA2, RAP2A, RAP2B, RAPGEF5, RARS2, RASA3, RASSF1, RASSF4, RASSF7, RAVER1, RBBP4, RBM14, RBM15, RBM23, RBM24, RBM4, RBM42, RBM4B, RBM5, RBM8A, RBPMS2, RCN2, RCN3, RDH11, RDH14, RECQL4, REEP6, RFWD3, RFX5, RFX7, RGS9BP, RHEB, RHEBL1, RHPN1, RILPL2, RIMKLA, RIMS2, RIMS4, RITA1, RMI2, RMND5A, RNF216, RNF40, RNF41, RNF6, RNF7, RNFT2, RNPC3, ROGDI, RP2, RPA3, RPAIN, RPL13, RPL13A, RPL14, RPL18A, RPL9, RPLP0, RPLP2, RPN1, RPP25, RPS11, RPS12, RPS6KA2, RPS6KA5, RPUSD1, RPUSD2, RPUSD3, RRAGC, RRN3, RSBN1L, RSPRY1, RSRP1, RSU1, RTRAF, RUFY1, RUMY1, RUNDC3A, RUNDC3B, RUVBL2, RWDD4, SAC3D1, SACK1D, SAMD4B, SAP130, SAPCD2, SARNP, SAT1, SAXO6, SBDS, SCAI, SCD, SCFD2, SCIN, SCLY, SCML1, SCUBE1, SDF2L1, SEC11A, SEC22A, SEC23B, SEL1L, SELENOI, SELENOK, SELENOS, SERBP1, SESN3, SETD3, SETX, SEZ6L2, SF1, SFRP4, SH3BGR, SHARPIN, SHC3, SHPK, SIAH2, SIGMAR1, SIK2, SIM1, SIRT2, SIX5, SIX6, SKA2, SLBP, SLC11A2, SLC13A4, SLC16A10, SLC16A13, SLC19A2, SLC1A1, SLC1A4, SLC1A5, SLC25A1, SLC25A13, SLC25A23, SLC25A25, SLC25A27, SLC25A28, SLC25A29, SLC25A35, SLC25A37, SLC25A44, SLC26A6, SLC2A1, SLC2A6, SLC2A8, SLC30A5, SLC30A6, SLC33A1, SLC35G2, SLC39A1, SLC41A1, SLC43A2, SLC4A8, SLCO4A1, SLCO5A1, SMAD2, SMAD6, SMDT1, SMG8, SMG9, SMIM32, SMYD4, SNAI3, SNAP23, SND1, SNRNP40, SNRPA1, SNRPD2, SNRPF, SNUPN, SNX1, SON, SORBS1, SOX14, SOX30, SP1, SP2, SPAG7, SPATA24, SPHK2, SPIDR, SPNS2, SPOCD1, SPOUT1, SPSB3, SPTB, SPTSSA, SQLE, SREBF1, SRF, SRGAP2, SRPRA, SRSF3, SRSF6, SSB, SSBP3, SSR3, SSR4, ST3GAL5, STARD7, STIP1, STK16, STK35, STOML2, STON2, STPG1, STRA8, STT3A, STT3B, STX5, STX6, STXBP5, STXBP5L, SUCO, SUMO2, SUN1, SUN2, SUPT4H1, SYCP3, SYNGAP1, SYNGR4, SYNM, SYNPR, SYT17, SYVN1, TADA2B, TAF15, TAF1C, TAF8, TAFA4, TAGLN3, TARBP2, TASOR2, TBC1D10A, TBC1D10B, TBC1D17, TBX18, TBXT, TCEA1, TCERG1, TCTN3, TDRD3, TDRD9, TECR, TEF, TEKT3, TEKT5, TENT5B, TERB2, TERF1, TESK1, TESK2, TEX101, TEX2, TEX264, TFCP2, TFE3, THAP1, THAP8, THAP9, THG1L, TIGAR, TIGD3, TIMM17A, TIMM17B, TLE1, TLE6, TLK2, TLL2, TM2D2, TMEM143, TMEM167A, TMEM170B, TMEM184C, TMEM192, TMEM218, TMEM232, TMEM245, TMEM256, TMEM60, TMEM67, TMEM97, TMTC4, TMX2, TNFAIP6, TNKS, TNPO1, TOB1, TOM1L2, TOMM40, TOMM40L, TOP2A, TOX3, TP53INP2, TPGS2, TPRA1, TPX2, TRADD, TRAFD1, TRANK1, TRAPPC11, TRAPPC2, TRAPPC6A, TREM2, TRIM42, TRIM45, TRIM59, TRIM68, TRIP11, TRMT6, TROAP, TSLIG1, TSPAN5, TSSK1B, TTC9C, TTK, TTLL5, TUBA3E, TUBB4B, TULP3, TXLNA, TXNDC9, TXNL1, TXNL4B, TYK2, TYSND1, TYW1, UACA, UBAC1, UBALD2, UBB, UBE2I, UBE2S, UBE2T, UBE4B, UBFD1, UBR5, UBXN11, UFD1, UHRF1, ULK1, UNC13B, UPRT, USB1, USF3, USP1, USP16, USP32, USP33, USP39, UTP18, UXT, VBP1, VCAN, VCP, VEZT, VMA22, VMAC, VPS53, VPS9D1, WARS1, WASF2, WASHC3, WBP1, WBP2NL, WDPCP, WDR1, WDR19, WDR25, WDR46, WDTC1, WFS1, WHR1, WNK1, WNT2B, XAB2, XBP1, XPO6, XRCC3, XRCC4, YAF2, YBX1, YBX2, YIF1B, YJU2, YPEL2, YPEL5, YWHAQ, ZBED5, ZBTB21, ZBTB5, ZBTB7A, ZBTB9, ZCCHC17, ZCCHC9, ZDHHC16, ZDHHC24, ZFAND4, ZFP3, ZFYVE21, ZIC3, ZIC5, ZKSCAN8, ZMAT2, ZMYND8, ZNF143, ZNF213, ZNF276, ZNF277, ZNF280B, ZNF281, ZNF287, ZNF367, ZNF436, ZNF444, ZNF516, ZNF574, ZNF687, ZNF689, ZNF711, ZNF771, ZNF775, ZNF777, ZNF8, ZNF821, ZNF830, ZNRF2, ZRANB1, ZSCAN2, ZSWIM1, ZSWIM3, ZSWIM4

Column: 41467_2020_18508_MOESM11_ESM.xlsx-4cell_NFY-Unnamed_2
Caption: they translocate into the nucleus at the early 1-cell stage in mice39 and the 4-to-**8**  Supplementary Data 8
Genes (1500): AARS1, AASDHPPT, ABCB1, ABCB6, ABCB8, ABCG1, ABHD12, ABHD17B, ABHD6, ABI3, ABTB2, ACACA, ACACB, ACAD10, ACAP2, ACAT2, ACBD7, ACSL3, ACTA2, ACTL6A, ACTN3, ACTR1A, ACTR3B, ACTR3C, ACTR8, ADAM9, ADAMTS17, ADAMTSL1, ADIPOR1, ADISSP, ADK, ADRM1, AGBL5, AIP, AIRIM, AK2, AKR1B1, AKR1E2, AKT1S1, ALDH16A1, ALDH4A1, ALDH6A1, ALG3, ALKBH2, AMER1, AMMECR1L, ANAPC15, ANKRD12, ANKRD16, ANKRD27, ANKRD39, ANKS3, ANP32A, ANP32D, AP1S2, AP2A1, AP3M1, AP3M2, AP4B1, APLP2, APOO, APPL1, AQP4, ARAF, ARC, ARFGAP2, ARG2, ARHGAP11A, ARHGAP11B, ARHGAP21, ARHGAP26, ARHGAP29, ARHGAP33, ARHGAP5, ARHGEF10, ARHGEF5, ARID4A, ARID4B, ARL16, ARL17A, ARL17B, ARL2BP, ARL4A, ARL4D, ARL6IP6, ARNT, ARPC5, ARRDC1, ARRDC4, ASF1A, ASF1B, ASPHD1, ASPM, ATF4, ATF7IP2, ATG10, ATP1A3, ATP2A2, ATP2B1, ATP5MK, ATP6AP1, ATP6V0A1, ATP8B3, ATPAF2, ATXN2L, AURKAIP1, AURKB, AURKC, AZIN2, B3GNT2, B4GALNT4, B4GALT6, BAALC, BABAM1, BAD, BAHD1, BAIAP2, BCAS3, BCKDHB, BCL2L1, BCL7B, BEND5, BEND6, BFAR, BICC1, BIVM, BIVM-ERCC5, BLOC1S1, BLOC1S3, BLVRA, BMAL1, BMP8A, BMP8B, BMS1, BNIP3L, BORA, BORCS6, BPGM, BRAP, BRCC3, BRD2, BRD8, BRIP1, BRMS1L, BRPF3, BRWD1, BST2, BUB1, BUD23, C22orf39, C2orf42, C3orf18, C9orf85, CABIN1, CACNA1G, CACNG3, CADM1, CALM2, CAMTA1, CARHSP1, CASP2, CASZ1, CAT, CATSPER2, CAVIN1, CAVIN3, CBX2, CBX8, CCDC146, CCDC186, CCDC191, CCDC32, CCDC34, CCDC60, CCDC61, CCDC66, CCDC89, CCDC92, CCNA1, CCNA2, CCNB1, CCNF, CCNG2, CCNJ, CCNYL1, CCT6B, CCT7, CD164, CD40, CD44, CDC123, CDC23, CDC25A, CDC42BPG, CDC45, CDC6, CDCA2, CDCA8, CDH1, CDH18, CDH2, CDH3, CDH6, CDK1, CDK16, CDKL5, CDKN2D, CDNF, CDS2, CENPA, CENPF, CENPI, CENPK, CENPM, CEP131, CEP20, CEP44, CEP57, CEP68, CEP85, CEP89, CERS6, CETN2, CFAP119, CFAP161, CFAP276, CFAP36, CFAP410, CFAP43, CGRRF1, CHAC1, CHAMP1, CHCHD3, CHD6, CHEK2, CHKB, CHRNA3, CHST7, CHTF18, CIART, CIRBP, CISH, CITED4, CKAP2, CKAP5, CKLF, CKS2, CLEC16A, CLIC6, CLPTM1, CLSPN, CLTA, CLXN, CMC4, CNBP, CNEP1R1, CNN3, CNNM2, CNOT1, CNOT3, CNPY3, COBLL1, COL1A2, COPZ1, COQ10B, COQ6, COQ8A, COQ8B, CORO7, CORO7-PAM16, COX14, COX6B2, COX8A, CPNE3, CPT1A, CRAMP1, CRB3, CREB3L2, CREB3L4, CREBRF, CREG1, CRELD1, CRIPT, CRY1, CRYZL1, CSKMT, CTBP2, CTDSP2, CTH, CTNNBIP1, CTNNBL1, CTNS, CTPS1, CTSB, CTSV, CTTNBP2NL, CTU2, CUL3, CUTA, CXorf58, CYB5B, CYB5R5, CYP24A1, CYP2R1, CYP2U1, CYP39A1, CYRIA, DALRD3, DBN1, DBX1, DCAF1, DCAF11, DCAF4, DCAF4L2, DCAF7, DCBLD2, DCLRE1C, DCP2, DCTN3, DCTN5, DCXR, DDA1, DDB2, DDT, DDTL, DDX25, DDX41, DDX49, DDX55, DDX6, DENND2C, DEPDC1, DERL2, DERL3, DEXI, DGAT1, DGCR2, DHCR7, DHDH, DHRS7B, DHX34, DHX38, DIAPH3, DIDO1, DIMT1, DKC1, DLG3, DLGAP5, DLX1, DMAC2, DMRT2, DMRTA2, DMRTC2, DNAAF8, DNAAF9, DNAH9, DNAI3, DNAJB1, DNAJB11, DNAJB5, DNAJC27, DNAJC30, DNM2, DNMT1, DNMT3B, DOCK4, DOHH, DOLPP1, DPF1, DPP9, DPY19L3, DRC3, DRD4, DSTN, DTL, DUSP19, DXO, DYNLL2, DYNLT2, DYRK1B, E2F8, EBAG9, EBP, ECSIT, ECT2, EDEM1, EEF1AKMT4, EEIG1, EFCAB11, EFNB2, EGLN1, EGR1, EHBP1, EHD4, EIF2AK3, ELAVL1, ELAVL3, ELF2, ELL3, ELOVL3, ELP3, EMC9, ENC1, ENDOG, ENO1, ENOPH1, ENOSF1, ENPP4, ENSA, ENTPD7, EPHA7, EPHB6, EPHX3, EPM2AIP1, EPOP, ERCC2, ERG28, ERI3, ERMARD, ETAA1, ETF1, ETFA, ETV4, ETV5, EXOSC1, EXOSC3, EYA3, EZHIP, F11R, F8A3, FAAP24, FABP5, FAHD1, FAM110A, FAM117A, FAM117B, FAM161B, FAM162A, FAM174B, FAM174C, FAM185A, FAM204A, FAM216A, FAM3C, FAM76B, FAR1, FASN, FASTKD3, FBXL20, FBXO11, FBXO5, FBXO8, FDFT1, FDPS, FDXR, FECH, FGD6, FGF4, FGFR2, FGGY, FIBP, FICD, FIS1, FKBP14, FKBP1B, FKBP4, FKBP8, FLVCR1, FLYWCH1, FLYWCH2, FNBP4, FNIP2, FOXJ1, FOXRED1, FPGS, FRMD5, FRMD8, FSTL1, FTL, FUZ, G3BP1, G3BP2, GABRG1, GALNT17, GALNT2, GAN, GANAB, GART, GAS2L3, GATA2, GATAD2A, GBF1, GBX2, GCDH, GCM1, GDE1, GDF11, GDPD5, GET1-SH3BGR, GET4, GGCT, GGNBP2, GGPS1, GHITM, GID4, GID8, GINM1, GINS4, GLB1L, GLCCI1, GLIS1, GLO1, GLRX5, GLUL, GMPPB, GNAI2, GNB2, GNGT2, GNS, GOLPH3L, GORAB, GOT1, GOT2, GPN3, GPR108, GPR137, GPR176, GPR180, GPR39, GRAMD2A, GRAMD2B, GREM1, GRHL1, GRHL2, GSK3B, GSTO1, GSTO2, GTF3C5, GTPBP1, GTSE1, GYS1, H1-2, H1-4, H2AC1, H2AC25, H2AC7, H2BC12, H2BC18, H2BC21, H2BC26, H2BC5, H2BW1, H2BW2, H3-3B, H3-5, H3C6, HADH, HAGH, HAUS3, HBP1, HDAC1, HELB, HEMK1, HERPUD1, HES4, HESX1, HEXIM2, HEY1, HEY2, HGS, HIBADH, HIF1A, HINT2, HIP1, HIPK2, HJURP, HLX, HMBS, HMG20B, HMGCR, HMGN5, HMMR, HMX1, HNRNPA0, HNRNPDL, HNRNPK, HNRNPL, HNRNPR, HNRNPUL1, HNRNPUL2, HOXA1, HOXB9, HS3ST3B1, HSCB, HSD17B12, HSD17B14, HSD17B7, HSD17B8, HSP90B1, HSPA1A, HSPA1B, HSPA1L, HSPA4L, HSPA5, HSPB6, HYI, HYKK, HYLS1, HYOU1, IARS1, IBA57, ICAM5, ID2, IDH3A, IDH3G, IER5, IER5L, IFFO1, IFI27L2, IFRD1, IFT122, IFT27, IL1RAP, IL20RA, IL6ST, ILF2, IMP4, ING1, INSM2, INTS3, INTS7, IP6K1, IPO5, IRAK3, ISL1, ISL2, ITSN1, IVD, JPT1, JPT2, JUNB, KANSL1, KAT6B, KAT7, KATNB1, KBTBD8, KCNA1, KCNA7, KCNC3, KCNJ10, KCNK1, KCNN3, KCNT2, KCTD9, KDM3A, KDM4A, KDM5B, KGD4, KHDRBS2, KHK, KHSRP, KIF18A, KIF20A, KIF23, KIF24, KIF2C, KIF4A, KIF5B, KIFC1, KLF13, KLF6, KLF7, KLF9, KLHDC10, KLHL24, KLHL29, KLHL3, KLHL42, KMT2E, KMT5A, KMT5C, KPNA2, KPNB1, LAD1, LAMP2, LANCL1, LAPTM4A, LCA5, LCLAT1, LCMT1, LENG1, LFNG, LIAS, LIN52, LLGL2, LMAN1, LMX1B, LRATD1, LRCH4, LRIF1, LRIG1, LRP10, LRRC14, LRRC20, LRRC74B, LRRFIP1, LSM14B, LSM6, LTBP4, LTV1, LYPD4, LYPD6, LYRM2, LYRM7, LYSET, M6PR, MACIR, MACROD1, MAEA, MAEL, MAF1, MAFB, MAGEE2, MAML1, MAN1A1, MAN1C1, MANF, MAP3K12, MAP3K3, MAPK9, MARCKS, MAT2B, MATCAP1, MAZ, MBD4, MBIP, MBNL2, MBTD1, MCCC1, MCCC2, MCEE, MCL1, MCM3, MCM5, MCM6, MED13L, MED19, MED21, MED29, MED7, MEGF9, MEIOC, METTL15, MEX3C, MFSD12, MICAL2, MIDN, MIER3, MIIP, MINK1, MIP, MIPOL1, MIS12, MITF, MKI67, MLEC, MLH1, MLIP, MLLT1, MLYCD, MNMIP1, MOB1A, MOCS1, MON1B, MON2, MORC2, MORN2, MOSPD3, MOV10L1, MPC1, MPHOSPH10, MPHOSPH6, MPHOSPH9, MPND, MPP7, MPRIP, MPZL1, MROH1, MRPL32, MRPL37, MRPL41, MRPL51, MRPS17, MRPS18B, MRPS30, MSH2, MSRB1, MTCP1, MTFMT, MTFP1, MTFR1, MTHFD2, MTMR4, MTOR, MTR, MTRR, MUTYH, MVD, MXD1, MXD4, MYBL1, MYH10, MYO1E, MYOCD, MYRIP, MZT1, NAA11, NABP1, NACAD, NADK2, NAGLU, NAIF1, NANOS1, NAP1L4, NAPA, NARF, NAV2, NBEAL1, NCAPD2, NCAPG, NCOA2, NDUFA11, NEK2, NETO2, NEUROG2, NFATC2IP, NFKBIB, NFYA, NFYC, NHERF1, NIM1K, NKX3-1, NLRP9, NME9, NNAT, NOL4, NOP56, NPR1, NPTN, NPTX2, NR1D1, NR2C2, NR3C2, NRDC, NRG3, NRGN, NSD1, NSD3, NSDHL, NSMCE1, NUBP2, NUCKS1, NUCLEOLIN, NUDC, NUDT19, NUDT5, NUFIP1, NUMB, NUP210L, NUP37, NUP88, NUP98, NXT1, OARD1, OAZ1, ODAD3, ODF2, ODF2L, OFD1, OGG1, OIP5, ONECUT1, OPRK1, OR8B12, ORC3, ORC4, ORMDL1, ORMDL2, OSBP, OSCP1, OSTC, OSTF1, OTUD5, OTUD6A, P2RX5, P2RX6, P3R3URF-PIK3R3, P4HB, PABIR2, PACRGL, PACS2, PAF1, PAIP2B, PAK4, PALB2, PALS1, PAN2, PANK1, PARD6B, PARM1, PARPBP, PARS2, PARVB, PAX5, PAX6, PBX3, PC, PCBP3, PCCA, PCCB, PCDH10, PCDH18, PCDH19, PCDH9, PCDHGC3, PCF11, PCNA, PCNT, PCP4, PCSK4, PDCD11, PDE2A, PDE9A, PDIA3, PDIA4, PDIA6, PDIK1L, PDP1, PDZD11, PEDS1, PEF1, PEG3, PER3, PET100, PEX12, PEX2, PEX7, PFDN6, PGAP2, PGP, PHB1, PHKG2, PHOSPHO1, PHTF2, PI4K2A, PIAS1, PIF1, PIGA, PIGF, PIH1D1, PIK3C2A, PIK3CB, PIK3R3, PIM3, PIMREG, PIN4, PIP5K1A, PITPNM1, PITX2, PITX3, PIWIL2, PKD2L1, PKP4, PLCD4, PLCXD2, PLD5, PLEKHA8, PLEKHD1, PLEKHF2, PLEKHH2, PLEKHH3, PLK1, PLPBP, PLPP1, PMS1, PNKP, PNPLA7, PNPO, PNRC2, POC5, POGLUT2, POLD2, POLD4, POLE, POLG, POLN, POLR1H, POLR3H, POMT2, POU3F3, POU3F4, PPARD, PPFIA3, PPFIBP2, PPIB, PPIP5K1, PPM1D, PPM1L, PPP1R10, PPP1R35, PPP2R1A, PPP2R5A, PPP2R5D, PPP2R5E, PPP3CA, PPP4C, PPP6R3, PPWD1, PQBP1, PRADC1, PRDM11, PRKACA, PRKCSH, PRMT5, PROSER3, PRP4K, PRPF40A, PRPF40B, PRPS1, PRR11, PRRC2A, PSKH1, PSMA2, PSMA5, PSMC3IP, PSME3IP1, PSRC1, PSTK, PTCH1, PTN, PTP4A1, PTPN1, PTPN18, PTPRA, PTPRS, PUM2, PWWP2A, PXMP2, PYCR1, QPCTL, QRICH1, QTRT2, RAB1A, RAB36, RAB39A, RAB40B, RAB40C, RAB5B, RAB6A, RAB8A, RABGAP1, RAD54B, RALGAPA2, RAP2A, RAP2B, RAPGEF5, RARS2, RASA3, RASSF1, RASSF4, RASSF7, RAVER1, RBBP4, RBM14, RBM15, RBM23, RBM24, RBM4, RBM42, RBM4B, RBM5, RBM8A, RBPMS2, RCN2, RCN3, RDH11, RDH14, REEP6, RFWD3, RFX5, RFX7, RGS9BP, RHEB, RHEBL1, RHPN1, RILPL2, RIMKLA, RIMS2, RIMS4, RITA1, RMI2, RMND5A, RNF216, RNF40, RNF41, RNF6, RNF7, RNFT2, RNPC3, ROGDI, RP2, RPA3, RPAIN, RPL13, RPL14, RPL18A, RPLP0, RPLP2, RPN1, RPP25, RPS11, RPS6KA2, RPS6KA5, RPUSD1, RPUSD2, RPUSD3, RRAGC, RRN3, RSBN1L, RSPRY1, RSRP1, RSU1, RTRAF, RUFY1, RUMY1, RUMY2, RUMY3, RUMY4, RUNDC3A, RUNDC3B, RUVBL2, RWDD4, SAC3D1, SACK1D, SAMD4B, SAP130, SAPCD2, SAT1, SAXO6, SBDS, SCAI, SCD, SCFD2, SCIN, SCLY, SCUBE1, SDF2L1, SEC11A, SEC22A, SEC23B, SEL1L, SELENOI, SELENOK, SELENOS, SERBP1, SESN3, SETD3, SETX, SEZ6L2, SF1, SFRP4, SH3BGR, SHARPIN, SHC3, SHPK, SIAH2, SIGMAR1, SIK2, SIM1, SIRT2, SIX5, SIX6, SKA2, SLBP, SLC11A2, SLC13A4, SLC16A10, SLC16A13, SLC19A2, SLC1A4, SLC1A5, SLC25A1, SLC25A13, SLC25A23, SLC25A25, SLC25A27, SLC25A28, SLC25A29, SLC25A35, SLC25A37, SLC25A44, SLC26A6, SLC2A1, SLC2A6, SLC2A8, SLC30A5, SLC30A6, SLC33A1, SLC35G2, SLC39A1, SLC41A1, SLC43A2, SLC4A8, SLCO4A1, SLCO5A1, SMAD2, SMAD6, SMDT1, SMG8, SMG9, SMIM32, SMYD4, SNAI3, SNAP23, SND1, SNRNP40, SNRPA1, SNRPF, SNUPN, SNX1, SON, SORBS1, SOX14, SOX30, SP1, SP2, SPADH, SPAG7, SPATA24, SPHK2, SPIDR, SPNS2, SPOCD1, SPOUT1, SPRING1, SPSB3, SPTB, SPTSSA, SQLE, SREBF1, SRF, SRGAP2, SRGAP2B, SRGAP2C, SRPRA, SRSF3, SRSF6, SSB, SSBP3, SSR3, SSR4, ST3GAL5, STARD7, STIP1, STK16, STK35, STOML2, STON2, STPG1, STRA8, STT3A, STT3B, STX5, STX6, STXBP5, STXBP5L, SUCO, SUMO4, SUN1, SUN2, SUPT4H1, SVIP, SYCP3, SYNGAP1, SYNGR4, SYNM, SYNPR, SYT17, SYVN1, TADA2B, TAF1C, TAF8, TAFA4, TAFAZZIN, TAGLN3, TARBP2, TASOR2, TBC1D10A, TBC1D10B, TBC1D17, TBX18, TBXT, TCEA1, TCERG1, TCTN3, TDRD3, TDRD9, TECR, TEF, TEKT3, TEKT5, TENT5B, TERB2, TERF1, TESK1, TESK2, TEX101, TEX2, TEX264, TFCP2, TFE3, THAP1, THAP8, THAP9, THG1L, TIGAR, TIGD3, TIMM17A, TIMM17B, TK2, TLE1, TLE6, TLK2, TLL2, TM2D2, TMEM143, TMEM170B, TMEM184C, TMEM192, TMEM218, TMEM232, TMEM245, TMEM256, TMEM60, TMEM67, TMEM97, TMTC4, TMX2, TNFAIP6, TNKS, TNPO1, TOB1, TOM1L2, TOMM40, TOMM40L, TOP2A, TOX3, TP53INP2, TPGS2, TPRA1, TPX2, TRADD, TRAFD1, TRANK1, TRAPPC11, TRAPPC2B, TRAPPC6A, TREM2, TRIM42, TRIM43, TRIM43B, TRIM45, TRIM59, TRIM68, TRIP11, TRMT6, TROAP, TSLIG1, TSLIG2, TSPAN5, TSSK1B, TTC9C, TTK, TUBA3D, TUBB4B, TULP3, TXLNA, TXNDC9, TXNL1, TXNL4B, TYK2, TYSND1, TYW1, TYW1B, UACA, UBAC1, UBALD2, UBB, UBE2S, UBE2T, UBE4B, UBFD1, UBR5, UBXN11, UFD1, UHRF1, ULK1, UNC13B, UPRT, USB1, USF3, USP1, USP16, USP32, USP33, USP39, USP6, UTP18, UXT, VBP1, VCAN, VCP, VEZT, VMA22, VMAC, VPS53, VPS9D1, WARS1, WASF2, WASHC3, WBP1, WBP2NL, WDPCP, WDR1, WDR19, WDR25, WDR46, WDTC1, WFS1, WHR1, WNK1, WNT2B, XAB2, XBP1, XPO6, XRCC3, XRCC4, YAF2, YBX1, YBX2, YIF1B, YJU2, YPEL2, YWHAQ, ZBED5, ZBTB21, ZBTB5, ZBTB7A, ZBTB9, ZCCHC17, ZCCHC9, ZDHHC16, ZDHHC24, ZFAND4, ZFP3, ZFP91, ZFYVE21, ZIC3, ZIC5, ZKSCAN8, ZMAT2, ZMYND8, ZNF143, ZNF213, ZNF276, ZNF277, ZNF280B, ZNF281, ZNF287, ZNF367, ZNF436, ZNF444, ZNF516, ZNF574, ZNF687, ZNF689, ZNF711, ZNF738, ZNF768, ZNF771, ZNF777, ZNF8, ZNF821, ZNF830, ZNRF2, ZRANB1, ZSCAN2, ZSWIM1, ZSWIM3, ZSWIM4
